Paper: PMC5445610 (part 2 of 2)
Source: Rummagene, which extracts columns of genes from supplementary tables. Genes are given as human symbols even where the study used another organism, and not in the table's order.

Column: 41540_2017_5_MOESM5_ESM.xlsx-Sheet1-Unnamed_3
Caption: the commonly enriched biological processes across these DEGs have been provided in Supplementary Table **S1**  Supplementary Table 1
Genes (494): ABLIM2, ABLIM3, ABT1, ACOX2, ACTA2, ADAM23, ADAM28, ADAM7, ADAMTS1, ADCYAP1, ADI1, ADM, ADPRH, ADRA2B, AIM2, AKAP3, AKAP5, ALG12, AMELY, AMIGO1, AMPH, ANKDD1A, ANKRD22, ANXA3, ANXA4, APBA2, APOL1, APOL6, ARG2, ARHGAP18, ARHGEF12, ART1, AS3MT, ASPHD2, ATG9B, ATP1B1, B3GNT6, BAGE, BAMBI, BATF2, BCAT1, BCL2A1, BLK, BLTP2, BMX, BTBD9, BUB1, C1QA, C1QB, C1QC, C2, C4BPA, CA13, CACNA1E, CACNA2D3, CAPNS2, CASD1, CASP5, CAVIN3, CBR3, CCDC191, CCDC8, CCR7, CD151, CD19, CD200R1, CD248, CD274, CD38, CD40, CD6, CDH16, CDH20, CEACAM1, CEACAM8, CEP55, CEP70, CEP72, CFB, CHAF1A, CHODL, CHTF18, CIB3, CIITA, CLEC4D, CLEC4F, CLEC5A, CMTM5, CNIH4, CNR2, CNTNAP1, CNTNAP2, CNTNAP3, COL23A1, COL6A1, CREB3, CRIP2, CTNNAL1, CXCL10, CXCL6, CXCL8, CXXC4, CYP2C19, DAAM2, DDX3Y, DEFB118, DEFB125, DENND1A, DHRS9, DNAH5, DNASE1L3, DOK3, DPPA4, DPY19L3, DRC2, DRC4, DSC1, DUSP3, EEFSEC, EFHD1, EIF1AY, ELAVL4, ELOVL7, ENTPD7, EPHA1, EPHA4, EPSTI1, ESR1, EXOC8, FAM20A, FAM81B, FAS, FBXO42, FBXO6, FCER2, FCMR, FECH, FEV, FLNA, FOLR3, FOSL2, FRMPD1, FSTL1, FZD3, FZD5, FZD8, G0S2, GABRD, GADD45B, GADD45G, GALNT12, GATA4, GBP1, GBP4, GBP5, GCH1, GFUS, GK, GLB1L, GLT1D1, GM2A, GNG12, GNG7, GPC3, GPR101, GPR15, GPR153, GPR63, GPR84, GRAMD1C, GRK1, GSTM3, GUCA1A, GYPA, GZMK, H1-0, H1-6, H3C8, H4C4, HBZ, HERC5, HEXIM1, HEY2, HIRA, HLA-DRB1, HNF4G, HOMER2, HOXB2, HOXC10, HP, HPCAL4, HPSE, HRH1, HRK, HSD17B1, HSPB3, HTR6, ICAM1, ID3, IFI27, IFI35, IFI44, IFI44L, IFIT1, IFIT2, IFIT3, IFIT5, IFITM3, IFT140, IGF2BP3, IGFALS, IGSF8, IL23A, IL27, INSR, IRX3, ISG15, ITGA2B, JAM3, KCNE5, KCNJ15, KCNK3, KIF1C, KIF2C, KL, KLB, KREMEN1, KRTAP4-12, KSR1, LAMA5, LAMP3, LAP3, LGALS2, LGALS3BP, LHFPL2, LHFPL6, LHX1, LIMS2, LIN9, LMAN1, LMAN1L, LMNB1, LMTK2, LNX1, LPIN3, LRP1, LRP12, LRRC56, LRRN1, LRRN3, LY6E, MAP4K1, MAP7, MARCO, MEF2A, MEP1A, MEP1B, MFGE8, MMP11, MMRN1, MSC, MT1G, MT2A, MTCH2, MUC20, MYBBP1A, MYBPH, MYH10, MYL9, NAB2, NAPA, NDUFC2, NEFL, NEK7, NELL2, NFAM1, NFIX, NFXL1, NKD1, NOG, NOS3, NT5C1A, NTNG2, OAS1, OAS3, OASL, OBSCN, OIT3, OLIG2, OLIG3, OPRD1, OR2H2, OSBPL10, OSM, OTX1, P2RY14, PACSIN1, PADI2, PAQR9, PARP14, PARP9, PASK, PCDHB4, PCOLCE2, PCP4, PCSK1N, PDGFRB, PERP, PEX11A, PF4V1, PHTF1, PIWIL4, PKHD1L1, PKN3, PLAAT1, PLAU, PLSCR1, PLXNA1, PNMA3, PNPLA4, PPP1R13L, PPP4R2, PROS1, PRRG2, PRSS33, PRTFDC1, PSTPIP2, PTPN18, PTPRK, PTPRN, PYGM, RAB13, RAB20, RAB9B, REEP1, RHEBL1, RIGI, RIMBP2, RIMS4, RNF133, RPH3A, RPL3L, RPS23, RPS4Y1, RSAD2, RTN4R, RTP4, SAMD14, SAMD4A, SAMD8, SAMD9L, SBNO1, SCARF1, SCGB3A1, SCNN1D, SCO2, SEC14L4, SECTM1, SEMA3F, SERINC5, SERPINF1, SERPING1, SERPINI2, SFRP1, SFXN2, SFXN3, SGCE, SH2D3A, SHPRH, SIAH2, SIGLEC11, SIPA1L1, SIRT4, SIRT6, SIX3, SLAMF7, SLAMF8, SLC12A4, SLC17A5, SLC1A3, SLC22A16, SLC24A3, SLC25A10, SLC25A27, SLC26A8, SLC35D3, SLC38A1, SLC39A9, SLC6A12, SLPI, SMARCD3, SMG6, SOCS1, SOCS3, SORT1, SOX12, SOX8, SPARC, SPATA22, SPINK2, SPP1, SRCAP, SRR, SSX2IP, STAC3, STAT1, STK17A, STK3, STX18, SYTL4, TAAR8, TACSTD2, TAL1, TAS2R3, TAS2R38, TAS2R5, TBC1D23, TBKBP1, TCF15, TCL1A, TCN2, TEC, TECTA, TGFB1, TGFBR1, THBD, THTPA, TIFA, TIGD3, TIMM10, TJP2, TLCD4, TM4SF1, TMEM119, TMEM51, TMSB4Y, TMT1B, TNFAIP6, TNFRSF25, TNNI3, TPM4, TPX2, TREML1, TRIM2, TRIM22, TRIM6, TRPC1, TRUB1, TTK, TTLL7, TUBA8, TUBB2A, TUBB3, TWIST1, TYMS, UBE2R2, UGT2B28, USP25, USP40, USP6, USP9Y, UTY, VAMP5, VNN1, VPREB1, VPREB3, VRK2, VSIG1, VSIG2, VSIG4, WARS1, WASHC4, WFS1, WNT1, WNT10A, WNT7A, XPA, ZBTB26, ZCCHC2, ZDHHC19, ZFP2, ZFY, ZMYND12, ZNF233, ZNF287, ZNF347, ZNF404, ZNF416, ZNF438, ZNF507, ZNF530, ZNF675, ZNF684, ZNF687

Column: 41540_2017_5_MOESM5_ESM.xlsx-Sheet1-Unnamed_4
Caption: the commonly enriched biological processes across these DEGs have been provided in Supplementary Table **S1**  Supplementary Table 1
Genes (206): ABCA1, ACTA2, ADM, AIM2, ALPK1, ANKRD22, ANKRD46, ANXA3, APOL1, APOL6, AQP10, ASPHD2, AXIN2, BATF2, BLK, BPI, BRSK1, C1QB, C1QC, C3AR1, CACNA1E, CAMP, CASP5, CCR7, CD160, CD248, CD3E, CD96, CEACAM1, CEACAM6, CEACAM8, CLEC4D, CNIH4, CTRL, CXCL10, DEFA4, DHRS9, DTX3L, DUSP3, DYNLT1, DYSF, EEIG1, EIF1AY, EIF2AK2, EPB41L3, EPHA4, EPHX2, EPSTI1, FAS, FBLN5, FBXO6, FCER1G, FCMR, FFAR2, FLNB, FYB1, GADD45B, GADD45G, GBP1, GBP2, GBP3, GBP4, GBP5, GCH1, GK, GYG1, GZMK, HERC5, HLA-DRB1, HLA-DRB4, HP, HPCAL4, HPSE, ID3, IFI16, IFI27, IFI30, IFI35, IFI44, IFI44L, IFI6, IFIH1, IFIT1, IFIT2, IFIT3, IFIT5, IFITM1, IFITM3, IGF2BP3, IL1B, IL7R, IRF1, ISG15, ITGA2B, JAK2, KCNJ15, KCNJ2, KCNMB1, KLHDC8B, KLHL3, KLRB1, KREMEN1, LAMP3, LAP3, LCN2, LEF1, LGALS9, LHFPL2, LIMK2, LIN7A, LMNB1, LRRN3, LTB4R, LTF, LY6E, LY96, MAPK14, MFGE8, MMP9, MOV10, MSRB2, MT2A, MX1, MYL9, NELL2, OAS1, OAS2, OAS3, OASL, OSM, P2RX7, P2RY10, P2RY14, PARP14, PARP9, PGLYRP1, PGS1, PIK3AP1, PLAUR, PLEKHG4, PLSCR1, PNMA3, POLB, PRRG4, PSG9, PSMB9, PSME2, PSTPIP2, RAB20, RAB24, RBPMS2, RETN, RIGI, RNASE2, RPS4Y1, RSAD2, RTP4, SAMD14, SAMD9L, SCO2, SELP, SERPINA10, SERPING1, SESN1, SESTD1, SIPA1L2, SLC26A8, SLC6A12, SLITRK4, SLPI, SMARCD3, SOCS1, SORT1, SP140, SPOCK2, SQOR, STAT1, STAT2, STX11, TAP1, TAP2, TBC1D4, TCEA3, TCN2, TDRD9, TIFA, TIMM10, TLR2, TLR5, TLR7, TNFAIP6, TNFSF10, TNFSF13B, TRAFD1, TREML1, TRIM21, TRIM22, TXK, UBE2L6, VAMP5, VPREB3, VRK2, WARS1, WDFY1, ZBP1, ZNF438

Column: 41540_2017_5_MOESM7_ESM.xlsx-Sheet1-Unnamed_1
Caption: Supplementary Table 3
Genes (289): ABCC11, ABL1, ACP5, ACTN4, ADAR, ADRA1B, AIM2, AKT1, ALPK1, ANKRD45, ANXA11, ANXA2, APOF, APOL4, APOL6, ARVCF, ATF3, ATG12, B2M, B3GAT3, BACE1, BAK1, BATF2, BAZ2A, BCL2, BCL3, BCL6, BCR, BMF, BMX, BRCA1, BST2, C1QB, C1QTNF6, C1S, C3, CABLES2, CAMK2A, CAMK2B, CAMK2D, CAMK2G, CASP1, CASP7, CASP8, CCR5, CDC42EP1, CDC7, CISH, CLIC2, CNTFR, COL4A2, COL4A5, COPS5, COQ8B, CPSF6, CREBBP, CRK, CSF1, CSF2, CSF2RB, CTNNBL1, CTSB, CXCR4, CYLD, DAZAP2, DAZL, DBP, DCTN1, DDX23, DENND4A, DGCR8, DHRS1, DTX2, DTX3L, DYNLT1, EBI3, EFEMP2, EGF, ELF3, EMILIN1, EP300, EPOR, FADD, FAM78A, FANCC, FANK1, FBXL18, FCGR2A, FGFR3, FGFR4, FIBCD1, FLT1, FXR1, FYN, GBP1, GBP2, GFAP, GFM1, GNAI2, GNB1L, GTF2I, GTPBP2, HELB, HERC6, HEY2, HIRA, HLA-DRB1, HM13, HNF4A, HOXA1, HOXB6, HP, HSF1, ICAM1, ID1, IFI27, IFI30, IFIT1, IFIT2, IFIT3, IFIT5, IFNAR1, IFNAR2, IL11RA, IL12A, IL12RB1, IL23A, IL23R, IL27RA, IL2RG, IL6ST, INTS11, IPO8, IQCN, IRF1, IRF2, IRF5, IRF7, ISG15, ITGB2, ITPKC, JAK2, JAK3, KDR, KIT, KLHDC7B, KLHL20, KRTAP4-12, LAP3, LASP1, LCK, LCP1, LGALS3BP, LIF, LIFR, LMO2, LRRC61, LSM1, LTF, LYN, LZTR1, MAD2L1BP, MAGI1, MAPK1, MAPK14, MAX, MBD1, MCM5, MDK, MRPL30, MRPL40, MUC1, MYL6, NAPA, NBPF1, NCR2, NDUFA5, NECAP2, NEDD4, NEU4, NMI, NNMT, NOC4L, NOL10, NR1H2, NTN4, NUP107, NUPR1, OAS1, OAS2, OAS3, OGDH, OSM, OSMR, PARP9, PDE4DIP, PDGFB, PDGFRA, PDGFRB, PGLS, PHLDA1, PIAS3, PIAS4, PLCG1, PLCG2, PLSCR1, PLSCR4, PML, POLI, POLR3A, POMP, POU2F2, PPBP, PPIL2, PRAME, PRKCD, PRKCE, PRL, PSMA2, PSMA4, PSMB2, PSMB3, PSMB8, PSMB9, PTK2, PTPN2, PTPN3, RAB27A, RAB36, RAC1, RAD1, RAMAC, RAP1A, RASD1, RB1CC1, RHOBTB3, RIGI, RIPK1, RNF11, RNF121, RSAD2, RSPH14, RUFY1, RUNX1, SDC2, SECTM1, SELPLG, SEMA4B, SERPING1, SHANK1, SHC1, SIN3A, SLC25A1, SLPI, SMAD7, SMARCA2, SMARCA4, SMCP, SMG1, SMURF2, SNAP29, SOCS3, SPTAN1, SPTBN1, SRC, STAM2, STAT1, STAT5B, STAT6, TFG, TLE1, TLR2, TNFRSF10B, TNFRSF1A, TNFSF10, TOLLIP, TRADD, TRAF4, TREM2, TYROBP, UBC, UBE2L6, VCL, VDR, VHL, WDR73, WWP1, YES1, ZFYVE9

Column: 41540_2017_5_MOESM7_ESM.xlsx-Sheet1-Unnamed_2
Caption: Supplementary Table 3
Genes (192): ABL1, ACP5, AKT1, ATG12, ATN1, B2M, BCAP31, BIRC3, BRCA1, C1QB, C1R, C1S, CAMK2D, CAMK2G, CARD8, CASP1, CASP14, CASP7, CASP8, CCND1, CD40, CDC42EP1, CEP70, CFLAR, CHUK, CIITA, CISH, COPS5, CPSF6, CRY1, CSE1L, CSF2RA, CSF2RB, CTSB, CXCL9, CXCR4, CYBA, DAZAP2, DAZL, DCUN1D1, DHRS1, DTX2, DUSP1, DYNLT1, EFEMP2, EGFR, ELL, EMILIN1, EP300, EWSR1, FADD, FANCC, FBXL18, FGA, FOS, FYN, GATA3, GBP1, GBP2, GPSM1, GTF2I, HEY2, HLA-DMB, HOXA1, HOXB6, HRG, HSF1, ICAM1, IFI35, IFIT1, IFIT3, IFNA21, IKBKB, IL27RA, IL2RA, IL6R, ILF3, ING4, INTS11, IQCN, IRF1, IRF5, ISG15, ITGB2, JAK2, JAK3, JUN, LAP3, LASP1, LMO2, LSM1, LYN, MAPK14, MAPK3, MCM3, MCM5, MDC1, MED31, MYC, MYD88, MYOC, NDN, NDUFA5, NECAP2, NEDD4, NEU4, NMI, NPDC1, NTN4, OAS1, OGDH, PGLS, PHB2, PHLDA1, PIAS2, PIAS3, PIM1, PLSCR1, PLSCR3, PLSCR4, POLI, PPBP, PPP1R11, PRMT1, PSEN1, PSEN2, PSMB3, PSMB8, PSMB9, PTX3, PVR, RAB10, RALB, RAMAC, RASD1, RELA, RERE, RIPK1, RPS6KA5, SF1, SHC1, SLC35A2, SLPI, SMCP, SMURF2, SOCS3, SOCS4, SOX6, SPG7, SPI1, STAM2, STAT1, STAT2, STAT5A, STAT5B, STEAP4, TAP1, TARS1, TBX21, TCF7L1, TCF7L2, TFG, TLE1, TNFRSF10B, TNFRSF1A, TNFSF10, TOLLIP, TOP1, TOP3B, TRADD, TRAF4, TRIM21, TRIM28, TYK2, TYROBP, UBC, UBE2I, UBE2L3, UBE2L6, UBR1, USP48, VASP, VCL, VDR, VRK3, WDR25, WWP1, XPO1, YIPF3, YPEL1, ZNF302, ZNF473

Column: 41540_2017_5_MOESM7_ESM.xlsx-Sheet1-Unnamed_6
Caption: Supplementary Table 3
Genes (522): ABCC11, ABI2, ABL1, ABTB2, ACTN4, ACVR1, ACVR1B, ADAM17, ADAR, ADRA1B, AIM2, AKT1, ALDH3B1, ALK, ALPK1, ANKRD45, ANKS1A, ANXA11, AP2M1, APOF, APOL4, APOL6, AR, ARHGDIA, ARID1B, ARRB1, ARVCF, ASPSCR1, ATF2, ATF3, ATG12, ATG5, ATP13A2, B3GAT3, BABAM2, BACE1, BAK1, BATF2, BAZ2A, BCAR1, BCL2, BCL2A1, BCL3, BCR, BDP1, BGN, BMF, BMX, BPGM, BRAF, BRCA1, BRF1, BTK, C1QB, C1QC, C1QTNF6, C1S, C2, C3, CABLES2, CACNA1G, CAMK2A, CAMK2B, CAMK2D, CAMK2G, CASP1, CASP3, CASP7, CASP8, CASP9, CAV1, CC2D1A, CCM2, CCNA2, CCNB1, CCND1, CCNE1, CCNT2, CCR2, CCR5, CD14, CD2BP2, CD36, CD40, CD40LG, CDC25C, CDC42, CDC42EP1, CDC7, CDK2, CDKN1A, CENPE, CFLAR, CHEK1, CHMP1B, CHMP5, CHUK, CISH, CLIC2, CMTM3, CNOT10, CNTFR, COPS5, COPS8, COQ8B, CPSF2, CPSF3, CREBBP, CRK, CRKL, CSF1, CSF1R, CSF2, CSF2RA, CSF2RB, CSN2, CSN3, CSNK1G1, CSNK1G2, CSRP3, CSTF2T, CTCFL, CTTN, CUL3, CUL7, CYBB, CYLD, DAPK1, DBP, DCC, DCTN1, DDX23, DDX4, DENND4A, DEUP1, DGCR8, DHRS1, DTX2, DTX3L, DUSP1, DUSP2, DUSP22, DUSP3, DUSP4, DUSP5, DUSP6, DUSP7, DUSP9, DYNC1I1, DYNLT1, E2F4, EBI3, EFEMP2, EGF, EGFR, EGR1, EIF2AK2, ELF3, ELK1, EMILIN1, ENTPD7, EP300, EPB41L3, EPOR, ERF, ERN1, ESR1, ESR2, ETS1, FADD, FAM78A, FANCC, FANK1, FAS, FBXL18, FCGR2A, FCGR2B, FGFR1, FGFR2, FGFR3, FGFR4, FHL2, FIBCD1, FLT1, FOS, FOSL1, FRS2, FYN, GAB1, GAB2, GABRR1, GADD45B, GATA2, GATA4, GBP1, GBP2, GCH1, GFAP, GFER, GFI1B, GIT2, GJA1, GNAI2, GNB1L, GNS, GPBP1L1, GRB10, GRB2, GSTA3, GTF2B, GTF2F1, GTF2I, GTPBP2, GZMB, H2BC12, H2BC21, H3-3B, HAND2, HDAC4, HDAC6, HELB, HERC5, HERC6, HEY2, HIPK1, HIRA, HLCS, HM13, HMGN1, HMGN3, HMMR, HNF4A, HOXA1, HOXC9, HSPB8, HSPD1, ICAM1, ID1, IER3, IFI16, IFI27, IFI35, IFIH1, IFIT1, IFIT2, IFIT3, IFIT5, IFNAR1, IFNAR2, IFNG, IFNGR1, IGF1, IKBKB, IKBKG, IL10, IL11RA, IL12A, IL12B, IL12RB1, IL12RB2, IL2, IL23A, IL23R, IL2RA, IL2RG, IL3, IL4, IL4R, IL6R, IL6ST, INS, INSR, INTS11, IPO8, IQCN, IRAK4, IRF1, IRF2, IRF5, IRF7, IRS1, ITGAM, ITGAV, ITPKC, JAK1, JAK2, JAK3, KCNJ15, KDR, KHDC4, KHDRBS2, KIT, KLHDC7B, KLHL20, KRT8, KRTAP4-12, LAP3, LASP1, LCK, LDOC1, LGALS3BP, LIF, LIFR, LIPE, LMNB1, LMO2, LRRC61, LRRFIP2, LY96, LYN, MAD2L1BP, MAFK, MAGI1, MAP2K1, MAP3K11, MAP3K7, MAPK1, MAPK14, MAPK8IP2, MAX, MBD1, MCM5, MDK, MEOX1, MMP1, MMRN1, MRPL30, MT2A, MUC1, MYCN, MYD88, NAPA, NBPF1, NCAM1, NCK1, NECAP2, NEK2, NEU4, NFKB1, NGFR, NMI, NNMT, NOC4L, NOL10, NOX4, NR1H2, NTN4, NTRK3, NUP107, NUPR1, OAS1, OAS2, OAS3, OGDH, OSM, OSMR, PAK1, PAK2, PARP9, PDE4DIP, PDGFB, PDGFRA, PDGFRB, PDK1, PDK3, PEA15, PGD, PGLS, PHLDA1, PIAS3, PIK3AP1, PIK3R4, PIM2, PIR, PLAT, PLCB1, PLCG1, PLSCR1, PLSCR4, PML, POLR3A, POU2F2, PPARG, PPBP, PPIL2, PPM1A, PPP1R13L, PPP1R9B, PPP2CA, PPP2R5D, PRAME, PRKCD, PRKCE, PRKCZ, PRKN, PRL, PSMA4, PSMA6, PSMB8, PSME2, PTK2, PTMA, PTPN1, PTPN12, PTPN2, PTPN3, PTPN5, PTPN7, PTPRE, PTPRH, PTPRR, PYCR2, RAB27A, RAB36, RAC1, RAC3, RAD1, RAD21, RAMAC, RAP1A, RASA1, RASD1, RBX1, RELB, RET, RHOA, RHOBTB3, RIGI, RIPK1, RIPK2, RNASEL, RNF11, RNF121, RNF139, RPS6KA2, RPS6KA3, RSAD2, RSPH14, RUNX1, S100A7, SCARB1, SDC2, SECTM1, SELP, SELPLG, SEMA4B, SERPINC1, SERPING1, SH2D3C, SHANK1, SHC1, SKP2, SLC25A1, SLC25A5, SLPI, SMAD2, SMAD7, SMARCA2, SMARCD3, SMCP, SMPX, SNAP29, SNCG, SNRPG, SOCS1, SOCS3, SOS1, SOX10, SP1, SP100, SPHK1, SPTAN1, SPTBN1, SRC, SSX3, STAT1, STAT2, STAT3, STAT5A, STAT5B, STAT6, SYK, TBK1, TESK2, TFG, TH, TICAM1, TLR1, TLR10, TLR2, TLR4, TLR5, TLR6, TLR7, TLR8, TNFRSF10A, TNFRSF10B, TNFRSF10D, TNFRSF11B, TNFRSF13C, TNFRSF17, TNFRSF1A, TNFSF10, TNFSF11, TNFSF13, TNFSF13B, TOLLIP, TRAF4, TXN, TYROBP, UBC, UBE2I, UBE2L6, UCHL1, VCL, VDR, XCR1, YES1, YIPF3, YWHAB, YWHAZ, ZFP36L1

Column: 41540_2017_5_MOESM7_ESM.xlsx-Sheet1-Unnamed_7
Caption: Supplementary Table 3
Genes (377): ACVR1, AKT1, AP3B1, AR, ARNT, ATG12, BCL10, BCL6, BCOR, BDNF, BEX1, BGN, BIRC3, BMP2, BRCA1, C1QB, C1QC, C1R, C1S, CAMK2B, CAMK2D, CAMK2G, CASP1, CASP10, CASP14, CASP8, CCL1, CCND1, CD40, CDK10, CDK4, CDKN2B, CEBPB, CHMP2A, CHMP5, CHUK, CIITA, CISH, CLDN7, COP1, COPS5, COPS7A, CREBBP, CRKL, CSE1L, CSF1R, CSF2RB, CTSS, CXCL10, CXCL11, CXCL12, CXCL9, CYBA, DDX23, DHFR, DHRS1, DHRS7, DNAJA3, DUSP1, DUSP3, DYNLT1, E2F1, EEF1A1, EGFR, EIF2AK2, ELL, EMILIN1, EP300, EPB41L3, ERBB2, FANCC, FAS, FBXO6, FES, FLII, FOS, FST, FYN, GAB2, GABPA, GATA3, GBP1, GBP2, GRB2, GRIN1, GTF2B, GTF2I, GZMA, H2BC12, H2BC21, H3-4, HDAC1, HDAC2, HERC5, HIPK1, HMGA1, HMGCS2, HP, HRG, HSPA1A, HSPA8, HSPD1, ICAM1, IER3, IFI16, IFI35, IFI44, IFIH1, IFIT1, IFIT2, IFIT3, IFNA2, IFNA21, IFNAR1, IFNB1, IGF1R, IKBKB, IL1B, IL2RA, IL4R, IL6R, IL6ST, ING4, IQGAP1, IRF1, IRF2, IRF5, IRF7, IRF8, ISG15, ITGAD, ITGAM, ITGB2, IVL, JAK2, JAK3, JAM3, KDR, KMT5C, KSR2, LAP3, LASP1, LHCGR, LMNB1, LMNB2, LMO2, LRRC59, LY96, LYN, MAFF, MAGI1, MAPK1, MAPK14, MAPK6, MAPK8IP2, MAPKAPK3, MARK3, MATK, MAX, MCM10, MCM5, MDC1, MDK, MELK, MET, MIER1, MLKL, MMP2, MMP9, MSX1, MTA1, MXI1, MYC, MYCN, MYD88, MYOC, MYOG, NCK1, NCOA2, NCOR1, NECAP2, NEK9, NF1, NFYA, NGFR, NMI, NOL7, NR2F1, NR5A1, OAS1, PAK1, PBX2, PECAM1, PGLS, PHB2, PIAS2, PIAS3, PIM2, PLCG2, PLK2, PLSCR1, POGZ, POLR1D, PPBP, PPP1R13L, PPP2R5A, PRKAR2B, PRKCA, PRKCD, PRKD2, PRMT1, PRPH, PSMA4, PSMB9, PSME2, PSTPIP2, PTBP1, PTPRC, PTX3, PUM1, PYCR2, RAC1, RAD21, RALB, RAMAC, RBBP4, RBBP8, RBL1, RBX1, RCC1, RCOR3, RELA, RIGI, RIPK1, RNF11, RPA1, RPS6KA5, RSAD2, SAP30, SELP, SERPINE1, SF1, SF3A1, SHC1, SIAH2, SLC35A2, SLPI, SMAD3, SMPD1, SMUG1, SNRPB, SOCS1, SOCS3, SOCS4, SOX10, SOX30, SP1, SP100, SP2, SP3, SPART, SPI1, SPOP, SPTLC2, SRC, SREBF1, SREBF2, SRY, STAT1, STAT2, STAT3, STAT5A, STAT6, STK3, SUDS3, SUMO1, SYK, SYNE2, SYPL1, TAF1, TAL1, TAP1, TBL1X, TBP, TBX21, TDRKH, TERT, TESK2, TFG, TGM2, THAP7, THPO, TICAM1, TLR1, TLR10, TLR4, TLR5, TLR6, TLR7, TLR8, TLX3, TMEM53, TMPO, TMPRSS3, TNFAIP8, TNFRSF10A, TNFRSF10B, TNFRSF10D, TNFRSF13C, TNFRSF17, TNFRSF1A, TNFSF10, TNFSF13, TNFSF13B, TNRC6B, TOLLIP, TOM1L2, TOP1, TOP2A, TOP3B, TP53, TP53BP1, TPCN1, TPD52L2, TPM1, TRADD, TRAF2, TRAFD1, TRAP1, TRIM21, TRIM28, TTBK2, TXN, TYK2, UBC, UBE2C, UBE2I, UBE2L3, UBE2L6, UBR1, UFD1, UGP2, UNG, USP48, VASP, VAV1, VCL, VDR, VRK3, VTN, WDR25, WDR81, WWOX, XRCC3, YIPF3, YPEL1, YWHAB, ZBTB16, ZBTB3, ZBTB33, ZBTB7A, ZC3HAV1, ZFP36L1, ZIC4, ZNF143, ZNF302, ZNF473, ZNF555, ZNF556, ZNF574, ZNF595, ZNF687, ZNF691, ZNF718, ZSWIM3, ZWINT, ZYX
